Paper: PMC8032240
Source: Rummagene, which extracts columns of genes from supplementary tables. Genes are given as human symbols even where the study used another organism, and not in the table's order.

Column: KAUP_17_1764727.nxml--Gene_names
Caption: related to mitosis and cell cycle regulation based on gene ontology (GO) enrichment analysis (**Table 1**)  Table summarizing the 20 candidates identified by mass spectrometry that are clustered in the Gene Ontology (GO) group of mitotic cell cycle progress (GO: 1903047)CDK6PDS5BFAM175BPSMD9PSMB4WAPLDNM2CSNK2A2RAE1RPS27AAKAP8PPP3CALIG1RPL24SUGT1NUP43EIF4EKIF2CDYNC1I2PSMA7
Genes (20): RAE1, SUGT1, EIF4E, CDK6, NUP43, PSMD9, WAPL, KIF2C, DYNC1I2, PSMA7, PPP3CA, RPS27A, PSMB4, DNM2, AKAP8, CSNK2A2, RPL24, LIG1, PDS5B, ABRAXAS2
